Paper: PMC9285720
Source: Rummagene, which extracts columns of genes from supplementary tables. Genes are given as human symbols even where the study used another organism, and not in the table's order.

Column: fimmu-13-903688.nxml--Unnamed_4
Caption: cell lineage (Lin-)-defining markers, including CD3, CD14, CD19, and T cell receptor proteins (17) (**Table 1**)  NK cell and ILC1 MarkersCD161NKp46T-betEomesCD127CD49ac-Kit (CD117)NKp44CD94KLRG1CD103CXCR6KIRNKG2ACD160CD200r1CD56CD11bHOBITIKZF3 (Aiolos)CD122CD16CD69GranzymePerforin
Genes (13): CD69 KLRD1 KLRB1 ITGAE CD160 TBX21 IL2RB KLRG1 KLRC1 CXCR6 ITGA1 IL7R NCAM1
